Paper: PMC11131315 (part 2 of 2)
Source: Rummagene, which extracts columns of genes from supplementary tables. Genes are given as human symbols even where the study used another organism, and not in the table's order.

Column: 12974_2024_3113_MOESM10_ESM.xlsx-8-vs-9-all_diffexp_genes-gene
Genes (2203): TMEM273, TRIM33, MRPL19, RNF149, ABHD12, BTAF1, TLK1, GLB1, ABI2, MICU2, IER5, FAF1, NF1, ZFAND5, OSTF1, CTTNBP2, CTR9, PCF11, CTDSPL2, LMBRD1, FOXK1, WWP1, TSTD3P, PARL, JDP2, WASF2, S100A9, ZNF138, DLG1, FAM193A, TNPO3, KDM1B, ARL11, RASGEF1C, SKI, DNAJB1, IRF2, SETD2, ATP1A1, UBP1, UBR5, MAP4, USP24, XKR6, MTERF1, DISP1, LIMK2, PDGFB, MGAT5, HCFC2, IRAK2, ABR, NDUFS1, GNAS, MRPL3, CHM, MARK2, NFATC3, PRPF40A, MTREX, MGAT4A, COA1, DDX5, AFF1, GRAMD1A, UBE4A, NLGN4Y, RNF144B, DYNC1I2, TCHP, SNAPC3, SIRPA, PDE7A, TOP2B, TEX14, TM7SF3, CEPT1, TNFRSF10B, LDLR, SMAD4, TBC1D5, TMEM62, PROS1, DSC2, GALNT10, DDX3X, SLC30A6, NR4A3, GAB3, GRB2, PRDM2, BBS9, ATP8B1, CELF2, MTCL2, B4GALT1, METTL8, GRK5, AMZ1, RFX2, KBTBD12, H1-10, PPP2R3C, ZNF562, GDAP2, ZBTB11, ZYG11B, RSRP1, EPB41L3, NSL1, KCNMA1, XPO7, CHURC1, ZNF559, TARBP1, CARMIL1, ZDHHC21, CD46, HPGDS, BCL6, ZFAND3, SYNRG, WDR20, USP9Y, TMEM260, PPIP5K2, B3GNT5, GABARAPL1, DCAF10, YTHDC2, GBF1, SRSF7, WNT5B, NAALADL2, USP47, TPR, ZNF280D, VPS45, C3AR1, STX11, PDS5B, USP45, DNMT3A, RAB28, FOXP1, TTLL5, MAML3, A2M, RGS2, TIPARP, COG5, PRDM11, CD74, EXT1, SPIN1, GPATCH8, MTHFS, IER2, ATP2C1, CCDC117, ICE2, SHPRH, IL17RA, KANSL1, WLS, RGS1, HNRNPC, TNRC18, USP48, P2RY6, GADD45B, NPTN, RPL22L1, CEP350, ASH2L, NR2C2, TNF, SIK3, ME2, GXYLT1, SACM1L, RBKS, MERTK, UGGT2, ARHGAP20, BMPR2, MAML2, AZIN1, TPK1, GAREM1, CUL1, DNAJB6, UBR1, DNAJB4, WAPL, DCP2, BPTF, SPATA1, TASOR, TYW1, CNTLN, PTGS2, PLXDC2, MBNL1, APPL1, KIAA0586, FOSB, TBC1D1, RAB1A, SERPINH1, FAF2, ASAP1, KCNQ3, MIER1, DLD, RAP2A, FAR1, SLC46A3, TM9SF4, URI1, CMTR2, HNRNPR, MIDN, LYPLAL1, BRWD1, ANOS1, TNFRSF10D, VPS8, NDUFS4, LY75, XRCC5, PPP1R12B, CD86, SERPINB1, CKAP5, SEMA4D, RASGEF1B, PSMD1, ETV6, NUDC, GASK1B, ARHGAP22, NEU1, P3H2, PGGT1B, EHBP1L1, MSN, IREB2, EXOC5, USP6NL, SEC23A, PCED1B, PPP2R5E, YLPM1, TASL, S100A11, KRCC1, SNX14, NDUFAF2, FNDC3A, GDI2, SLC12A6, GNA13, INVS, FAM135A, TPP2, ABHD2, AGTPBP1, RABGAP1L, CPQ, CEP290, WRN, ATG4C, ROCK2, FOXN3, TOM1, CD93, SP3, AEBP2, ETFA, CMKLR1, STRN, USP25, LONP2, ARL5B, SIK2, ATP2B4, UBB, AVL9, RNF115, HECTD2, ITPRIPL2, COP1, RNF216, IRAK3, ROR2, ICAM1, SH3RF1, NFKBIZ, MTMR1, MT-CYB, H3-3B, NOP58, TLR1, ADAM17, HSPH1, TNS3, CCL4L2, SETX, HACE1, SLC25A46, RSF1, PTCH2, KLC1, ZNF451, SLC31A2, STXBP5, SNCA, PLK3, RYR1, CDC27, NSUN3, CLIC4, WWOX, TM9SF2, KLHL20, TMOD2, TAGLN2, PPP4R3B, KIF26B, HSP90AA1, CDK12, RBM19, GAB2, TMSB10, HERC4, LSM14A, DDIT4, FAR2, MOB3B, AKAP9, SPRY1, RFFL, RAB27A, RAPGEF2, RAB14, PKD2, CMIP, TMED8, ID2, RHOB, UGCG, INTS4, SREBF2, VTI1A, MIGA1, RNF38, S100PBP, SLA, EIF3A, MYSM1, TTC27, CREBL2, STAM2, KLF3, PDCD4, NAV2, CCDC7, PARP8, CASD1, RNPC3, CDK17, ZNF362, FBXL4, ARHGAP17, MPZL1, RALGAPB, SGK3, PPM1D, LDLRAD4, SLC10A7, MAPKAPK2, MRTFA, ELK3, NFIA, BICD1, SUSD6, ELP2, R3HDM1, PHKB, TNKS, SUMF1, HCLS1, TRAPPC13, DCAF6, ARPC5, ABCA1, ADGRG6, MAPKAP1, CSRNP1, FNBP1L, PPHLN1, LMO2, CDH23, CAMSAP2, MCF2L2, STRN3, PUM2, RAB2A, RHOA, AK9, TIGAR, NUAK1, ZFR, CYTH1, UBR2, UBA3, ZFC3H1, P2RY12, BTBD9, CMC1, ZSCAN5A, NCKAP5, MT-CO3, CDC14B, ASPH, CHCHD7, TM2D1, RGPD2, GAS6, PHF21A, SMC5, SUCLA2, ATG10, USP34, DTNB, SERTAD2, NSF, TICAM1, DERA, CTSZ, TPT1, WDR43, ABL1, HERC1, LRRC8D, VKORC1L1, AQR, HMOX1, HPS3, OSM, ARNT, MACROD2, MYCBP2, EPS15, UBAC2, MT-ATP6, GOLIM4, SLMAP, CD83, PARN, THADA, DPYSL2, EML4, CAPZA1, IGF2R, EML1, DGCR2, TRIM22, SNX19, SMARCAD1, NLK, SENP7, PLEK, USP33, REEP3, HS2ST1, ZNF407, PIM1, CSDE1, CYB5R4, PRDM1, TCAIM, CRLS1, FBXW2, GIMAP1, BEST1, BNIPL, TMOD3, PTPRA, KANSL1L, ZNF331, RGS16, HSPA1B, TLR6, ARHGEF1, BCAP29, GPATCH2L, TBC1D16, ECHDC1, ATM, TMEM168, PTPN14, CDC16, TLR2, CCL3, MRPS27, KDM6B, RNF24, AFF4, MAP2K1, PTEN, C9orf85, HECTD1, TRERF1, CSF1R, DTNA, ATF6, ZNF780B, NEDD9, GNAQ, NUDT3, ARHGEF6, UTRN, NFAT5, SLAIN2, ODC1, BRD7, ICE1, GRAMD1B, UGGT1, RNF213, ARHGAP31, STMP1, DRAM2, BTG3, BCL2A1, TCERG1, RANBP9, SLC35F5, TRIM38, MTR, S100Z, SERPINB6, ANKAR, GIPC2, XRN2, ZNF33B, TLK2, MACF1, CTDSP2, BLTP1, TBC1D4, UBN2, BTBD1, TIFA, WNK1, PCMTD1, CEP85L, SLC38A2, TNRC6A, SCARB1, FBXW8, ANKFY1, CHST15, MOB4, CCDC88A, BLTP2, SIGLEC9, HNRNPA2B1, C12orf75, MLXIP, MS4A4A, EIF2S2, DNAJB14, ITPR2, APAF1, PMS1, WDSUB1, SRP72, PYGL, NFE2L2, NCOA6, TMCC1, UMAD1, CAMKMT, COMMD10, PIK3CB, DENND11, ARFIP1, GALNT2, TMPO, PABPC1, MED13, VAPB, BLCAP, PIGC, DDX3Y, IKZF1, RHBDD1, PICALM, PIGX, ROCK1, ZFAND2A, PSMF1, ARHGAP15, CEBPD, ORC2, ATP11A, CXCL8, ALMS1, TTC28, PREP, REPS1, GCA, SIGLEC5, TMX4, NHLRC2, GPR84, RAB6A, RBMS1, ASTN1, SRGAP2C, GIGYF2, SCFD2, ING1, GANC, GPR107, HNRNPH2, TSPAN33, HSPA1L, EIF3E, FGL1, NIPSNAP2, MED14, ARRDC3, PRP4K, EGR2, ARHGAP26, DUSP10, GIMAP8, MAP3K3, RICTOR, HEATR5A, PCBD2, HDAC4, ATP8B4, FARSB, BLNK, LINC02798, DNAJA4, RAPH1, APC, MLF1, TRPS1, FARS2, MAN1C1, CDC50A, TLN2, ATP11C, INO80, GOLPH3, ACER3, TLR4, SP100, DISC1, SLC25A26, HPN, ARFGEF1, MCPH1, KCNQ1, PDCD6, XRN1, WDR27, MCCC1, SH3BGRL, PMAIP1, UBR3, PIK3R5, FIP1L1, REV3L, BCAS3, SETDB2, LPP, SORCS1, PTPRE, PNRC1, TRPC4AP, SLC38A9, SASH3, ETF1, DOCK7, IKBKB, TRMT11, SGK1, FPR3, HSPA9, PLK2, TANC1, RAB11FIP1, LMNB1, ZMYND11, MYO1F, ZFP36L1, MT-ND4, AUTS2, ARMH4, RPS6KA1, VPS50, MEF2A, ARAP2, NBEA, COG2, GPR183, NFKBIA, N4BP2L2, ZNF638, CAMK2D, TEP1, CCL3L1, RASSF2, GALNT11, TRAK2, CPSF2, API5, SEPTIN7, ERCC6L2, NPL, ASH1L, HOMER1, PTGER4, AIG1, SSH2, CARD8, GBP2, SLC8A1, KRIT1, AFF3, MAP3K1, STIP1, RREB1, ACYP2, TREM1, IDE, WDR11, STAT1, WDFY3, NSD1, CD69, MOB1B, ZNF385D, CIITA, APOL6, SESN1, SIPA1L2, OGA, UBE3A, CMTM1, ARHGAP18, MRPL18, ATF7IP2, OSBPL9, LEMD3, FBXO28, SQOR, SDCCAG8, PRKDC, CDC73, DLG2, UBE2E2, XRRA1, PLA2G6, CEP63, SSPN, SCMH1, TFCP2, GMDS, NETO2, CRLF3, FDFT1, STAMBPL1, HERC2, FASTKD1, FTH1, LIMS1, WASL, EYA3, TUT7, RALGPS2, QSER1, PPP1R15B, MSH3, TK2, PAG1, CREB5, CCDC50, EHBP1, NPAT, SNX13, DIDO1, ELP4, USP8, HSPA1A, PRR14L, CDK13, PALD1, OXR1, SHF, PIAS1, SPECC1L, DNAJC10, DUSP22, JUN, CHMP1B, PLTP, MT-ND6, GATAD2A, IDS, BIN1, SLC30A9, CDC123, HIVEP2, HSD17B11, PLXNA2, L3MBTL4, HELZ, CMTM6, PGM5, RIC8B, STX16, KDM2A, METTL25, SEC24B, MSR1, CBL, RSU1, MTMR9, DPH6, NCK2, DR1, RNF217, MAPRE2, BTBD10, LAP3, PTCD3, RABGAP1, ANK2, TTC7A, EGR3, MAP3K14, RNF122, ZDHHC2, PTPN2, ZNF721, EXOC6, SCFD1, BCKDHB, GTF2B, ECD, ANAPC16, GSAP, TRIO, IVNS1ABP, TRIP12, TTBK2, INPP5D, RAB20, PTPN9, DDIT3, SALL1, TRIM27, SH3KBP1, KIDINS220, CSNK1G1, ERCC1, ASCC3, SMG1, ARL5A, SLC9A9, TUBGCP3, AIF1, ZNF37A, ODR4, FER, SNAP23, SLC35B3, KIF2A, SCAI, SRSF5, SLC7A6, PRELID1, SLC2A3, EP300, AZIN2, VPS13B, FERRY3, PITPNA, ELOC, CAPZA2, ABI3, MT-ATP8, SLC35A3, ILDR1, SOX5, NFKBIB, RSRC1, MAP2K5, ATAD2B, MED23, RPS6KA2, SPG11, LMBR1, RCOR3, MED27, PIK3R1, RABEP1, AP3B1, ZNF655, MYO9A, FCHO2, RBM41, NUP93, XYLT1, DDX17, AGK, CYFIP1, GAPVD1, DNAJC5, SECISBP2, URGCP, SELENOK, PACS1, SMAD2, NBAS, UPF3A, SBF2, PPP6R2, SUFU, PTPN1, TYMP, TMEM161B, PIK3AP1, FAM114A1, RECK, IFI16, PLA2G4C, PRIMPOL, ZNF207, SIL1, PHF11, FTO, MACROH2A1, ST6GALNAC3, RNF111, DYSF, IFNAR1, NT5C2, UBC, CCND3, SKAP2, TNFAIP3, PRMT3, PIK3CG, TRA2A, ALPK1, RELCH, PPARG, GPBP1L1, UBE2D3, TCOF1, JAK2, CCM2, ADCY7, CDKN1A, SYAP1, CROCC, FOXP2, ZBTB38, ARG2, TAF15, DENND1B, BABAM2, TIPE3, GDAP1, FKBP15, FIG4, PTGES3, CCDC91, NUP205, VIRMA, PLPP1, ZNF654, CYRIB, ZBTB2, DAAM1, CAB39, IARS1, MARK3, PDE4B, UBL3, DBI, AOPEP, REL, TTC14, RBPJ, ZBTB20, SMURF2, SLTM, CITED2, GOPC, RNF130, TMEM163, RB1, DOK3, BIN2, MOSMO, ARID5A, DAB1, GCH1, GFPT1, OLR1, CACNB4, MT-CO1, TLR5, CCSER2, KIF5B, RASA1, SRGN, TLE3, GLDN, OAZ1, MBTD1, NFKB1, TCP1, ATR, DEF6, ZMYM4, SP140L, INTS9, ATAD1, PSTPIP2, SUPT3H, ANO6, ZEB2, IDI1, SLC23A2, CREM, FAM120A, EXOC6B, CCL4, POLD3, GLYR1, EIF2S3, HLA-DQA1, IL13RA1, IKZF2, CREBBP, MSI2, TRRAP, DEAF1, FBXO38, MT-CO2, STX7, SEPTIN2, CLEC7A, ARL4A, SEC63, ZNF708, ARID1B, CCNY, MAPK14, SRGAP1, PARP4, ZFP36, GPATCH2, TNKS2, ELF2, TSNAX, USP53, ZNF267, CBFB, HRH2, PRKCD, BBX, ELK4, ORMDL1, ALS2, SMARCA2, ZDHHC3, CTTNBP2NL, PHACTR2, SH3TC1, WNT5A, RNLS, POLR2B, CARD11, XBP1, FAM120B, NCOA2, SNX10, GLG1, IRAK4, TANC2, GPCPD1, ADGRE2, PUM3, LARP1, EP400, TRIB1, AKT3, ZNF700, CPSF6, SP110, P2RX4, NKTR, GPR155, DENND5A, PDS5A, RUNX2, WDFY4, HNRNPDL, CCT4, NAV3, CLTC, ARPC1B, NUP54, EEF1A1, PPA2, MCF2L, GPD2, AOAH, ZDHHC17, PHC2, ARHGEF11, MAP3K20, NCOA5, GNB4, OGT, FGD2, MTUS1, VASH1, LTN1, HERPUD1, USP32, CNTRL, POU2F1, PLAGL1, MGST2, ADAM10, TLR7, SOS2, ATF3, EIF5, CEP192, HEATR1, SDK1, RPTOR, FBXW4, ATXN2, CAST, VPS35L, DELE1, FCAR, AFG2A, SPATA6, C9orf72, ANKRD44, ARL15, EDEM3, BICRAL, POLK, PLA2R1, CASP4, MAP4K4, TFEC, OLA1, DCAF7, ULK4, ARHGAP21, UIMC1, NIPBL, MDN1, ELAVL4, HSPA8, CD2AP, ARPC2, RAB31, CUL4A, RALGAPA2, BCL2, PEAK1, EGR1, KPNA3, FUBP3, TRIM44, TAF1B, CACNA1D, ZNF626, S100A8, DNAJA1, CHPT1, PLIN2, SENP6, CNOT2, COG6, MRTFB, PRXL2C, RHEB, RALGAPA1, RAP1A, SLC2A13, PIK3CD, SCAF11, INPP4A, TMX3, LY86, EIF4G3, MTAP, UBE2W, FCGR1A, APPBP2, BLTP3B, GGA2, PTK2, PTBP2, MTSS1, HTT, PPM1B, MTHFD1L, FNDC3B, CAMK1D, LITAF, VPS13D, ADK, PRKN, STK3, TBL1XR1, EIF4A2, LIPC, DICER1, TMEM117, PPP1R21, RIN3, LATS1, SPAST, PRPSAP1, CDKAL1, TASP1, TRAF3IP3, RESF1, CACYBP, LARP4B, BCAR3, MAP3K5, ATL3, NUDCD3, TSPYL2, TET3, SYNDIG1, ELMO1, CUX1, EFR3A, ZMAT3, AGO3, H1-2, MAP1LC3B, TIAM2, ITGA9, MT-ND1, BRD2, SDR42E2, BAZ2B, ABHD18, UGP2, UQCR10, DHRSX, NFKBID, CX3CR1, NR4A2, RBBP4, NBEAL1, RPAP2, SETD5, ZDHHC14, GSK3B, LPAR5, NSD3, UBXN2B, FRMD4A, KIAA0319L, PLEKHA2, RIN2, TMEM52B, ERC1, ZNF512, DMXL1, ABCD3, SDCBP, CLASP1, VWA8, OSBPL11, SPTLC2, SHOC1, XIAP, ITGB3, NRDC, CSGALNACT1, ITGAV, PLAG1, SAT1, MAN1A2, ORC5, USO1, CCDC200, HSPA4, EEIG2, TAX1BP1, PDCD10, IQCB1, PIKFYVE, P2RX7, HSPB1, CLEC16A, KTN1, AIDA, ERBIN, DENND1A, LRRC8C, PCM1, PTAR1, FMNL3, DIP2B, ZNF846, FKBP4, ST8SIA4, ARMH3, TRAPPC11, NR4A1, SSR1, ZNF75D, MAP3K13, NAP1L4, ARID3A, DDX10, PDE4D, NAIP, WTAP, RHOT1, ZNG1E, ECPAS, ENOX2, TRIM36, SMURF1, MLLT10, RASSF5, DMTF1, PAK1, GNG2, AP3S2, C3orf70, SLC4A7, RTCB, NUMB, FLI1, KDM7A, KLF6, RC3H2, HSPD1, SLC35G2, TMEM87A, SYK, MDM2, ABCB7, HSPE1, ZCCHC7, KLHDC10, SRGAP2, CDIN1, THUMPD2, CLK1, FAM53B, ADD1, IRF8, REV1, DOCK11, KLHL8, SHTN1, PREX1, LRRK2, XPO4, ATRX, PRMT2, ABCC4, ZC3HAV1, PRR5, ERICH1, CHSY1, TGFBR1, CYBB, BMP2K, NPC1, MRPS28, MIA2, C1QC, SMAD5, USPL1, NR3C1, WDR91, TRPM7, VPS54, ITCH, PCCA, LRMDA, ARGLU1, RRP12, IRAG2, TGFBR2, BATF3, RNF145, RARS1, MAFF, COTL1, ARID1A, KMT2A, LRBA, PSPC1, ITFG1, PRKCA, PRKD3, GAB1, FTCDNL1, LHFPL2, KYAT3, FNTA, CEP170, KAT6A, FIRRM, ARF4, UBE3C, VSIG4, ULK2, CCNT2, ZRANB2, MXD1, PAK2, APBB1IP, ENSA, NCOR2, COPS4, APBA1, RUBCNL, UBE2E3, PIK3C3, SSH1, CHD9, SRSF3, PDK4, TUT4, ARRB1, MPRIP, PTBP3, GIT2, NIBAN1, CA8, ZNF736, TMEM65, TSC22D2, PTPRJ, NELFCD, PARP11, CTSL, CCNC, SEC24D, PDCD6IP, DNAJC13, RAB7A, PARG, NEK6, GRK3, CTIF, HLCS, PLCL2, MYADM, CHD7, H2AC6, STAG1, R3HCC1L, TBCK, SLC25A25, RAD54L2, VOPP1, NUS1, KLHL5, HAMP, NSMCE2, MT-ND2, RMDN1, SQSTM1, NIN, SLC2A5, TMEM156, LYST, ZNF292, TTYH3, MICU3, PIBF1, PLD1, FAM149A, PSMD14, PARP14, FBXL17, ENTPD1, PCBP1, TNRC6B, CLASP2, SEL1L, TRIM24, TSC22D3, MANBA, ANKRD36, CLEC2D, HYCC2, DAP, ATF2, TAF1, SMG7, SOD2, TAOK1, ATP10D, LRRFIP2, CUL3, CUL5, MED12L, KIF3C, NNT, EIF1, GLUL, ZNF718, TRA2B, JAK3, NCKAP1L, CLDN1, CD226, PPP6R3, RBM33, MAP3K8, CNOT4, AKNA, SGMS1, CTNNBL1, PITPNB, CH25H, GTF2I, MOB1A, SRSF11, TAL1, CHD6, CHSY3, PER1, RASA2, RALB, DPY19L3, LRRC69, TIAM1, PHF3, IFNAR2, PIAS2, PDIA6, CYCS, SH3RF3, SCAF8, GRID2, GPR34, DIP2A, ZNF652, MBD5, MTX2, RNF150, TBC1D22A, ATXN1, EVL, DTX3L, TDRD7, NEDD4L, C5AR1, FOS, TRAPPC9, ATP9B, TMEM107, SUCLG2, DUSP6, MYLIP, CDYL, SLC5A3, KCNK13, SIRPB2, DNAJC3, BACH1, NAA35, POT1, GAK, CAPZB, C5orf15, RHBDF2, CCL5, CCDC146, TENT2, MBD2, NDUFA10, CPVL, FAM174B, LRPPRC, LCP2, TAF2, ANKRD12, SMYD3, ANKRD22, GFM1, DENND3, AP4E1, PPP3CC, WDR41, AKAP11, KLF4, NLRP1, ZNF800, UBE3D, PCNX4, DOCK2, GSN, VMP1, ACAP2, KDM4C, AGFG1, PCNX1, NSUN6, MYOF, BCO2, DPP8, LRCH3, DIAPH2, VGLL4, NDUFAF6, CDK6, ARMCX4, SRPK2, ST3GAL6, FAM53C, PLAUR, SS18, ELF1, CCND2, CCNL1, ATG7, CSNK2A1, FBXO9, DUSP1, HMBOX1, KLHL6, CDRT4, BIRC6, OSBPL1A, EVI5, INTS10, CSTF3, ANKRD13C, IPCEF1, TCF12, SHLD1, DEPTOR, SH3GLB1, EXOC1, C1GALT1, FAM228B, FBXL14, ARHGAP12, APPL2, FRYL, YBX3, CTNNA3, PXN, FHIT, KCNIP1, RNF175, METTL21A, SELENOH, HK1, KLHL24, JOSD1, MKNK1, MT-ND5, PUDP, FUS, SNX29, SAMHD1, DIPK1A, VRK2, SLC20A2, IPO8, TFB1M, ANKS1A, SCAPER, ERC2, SETD3, HIBCH, VPS13C, IL1B, TTC3, RCSD1, IFRD1, AKAP7, SNX18, RBM6, SLC33A1, ELOVL5, RYK, BNC2, DST, RAB3GAP1, TAF3, SLC1A3, LPAR1, ARHGAP25, PPP3CA, RBM26, GPRIN3, ZC3H7A, RGS18, GBP1, SERPINE1, SEC14L1, NRIP1, FTL, EEA1, RPS6KC1, DIS3L2, SLC11A2, CSTPP1, PDGFC, CHIC2, EEFSEC, KMT2E, HDAC8, CKLF, FKBP1A, ACTR3, RILPL2, MCM9, CARF, LARS1, BTG1, DNAJC15, UBA6, HCK, INHBA, FAM13B, YWHAZ, ASB3, PHC3, PURA, ALG13, C12orf57, STAU1, ARHGEF9, CPEB4, ATP6V0A1, EMB, CAPN7, AKAP10, CYTH4, RAB12, TMEM131L, TBC1D2B, EXOC4, KMT5B, MINDY3, GALK2, PHYKPL, MFF, METTL15, E2F3, EIF2AK2, TMEM131, ATXN7L1, CRACDL, PCGF5, PIGF, TPD52, NLN, TRIM25, MCL1, TBXAS1, THOC2, FMN1, GNPTAB, AGO4, TAB2, OSBPL3, ZNF91, WNT2B, SF3B3, WAC, LRRK1, STAM, FLOT2, P4HA1, C2CD5, DCAF5, GLS, SERGEF, PIP5K1A, ITSN2, SNX2, SOS1, WDR74, MGMT, PIK3CA, RPRD2, U2SURP, EED, KLF10, PPP1R15A, DTNBP1, TAMALIN, PLCG2, USP15, ASXL2, PIGN, TRPM2, RPRD1A, PARP9, ZNF518A, ACTA2, PPP2R5C, SRGAP3, PELI2, ELP3, C6orf62, NCOR1, LRP1, DNAJC24, NPAS3, EPB41L2, SKIL, COPB1, STK17B, HNRNPU, CWC22, MAN2A1, FOXJ3, SEC22A, BCL2L1, HK2, LRIG2, H2BC5, PPP1R12A, IBTK, FYB1, TNFRSF11A, IMMT, FAM168A, CSF1, UQCC1, BID, NCF2, LTBR, ATP1B1, CXCR4, CTNNA1, CTNNB1, MT-ND3, ACBD6, ZBED5, TSPAN14, ZMYM6, ENG, CTSB, WWC2, NAMPT, HGSNAT, C2orf76, SLC30A7, PHYH, AAK1, CADPS2, SETBP1, TPM4, STAU2, SKIC8, VPS41, MFAP3, JMJD6, IGSF21, METTL9, LYPLA1, TRAPPC8, ST3GAL5, ZNF710, TTC17, SFMBT2, RAP1GAP2, HBB, ARHGAP24, ANKUB1, STIM1, ALOX5, CHCHD3, NRF1, WDR33, ATXN10, GLRX3, RNASEH2B, NFKB2, IFI30, ARHGAP32, YPEL5, CREB3L2, RAB3GAP2, AATF, RAP1GDS1, RAB11FIP2, ATXN7, TEFM, IL4R, GLA, BRD10, HEATR5B, ARIH1, CD14, KIAA0232, PKN2, CCL2, OSBPL6, SKIC3, SUPT20H, RIPK2, MAP3K4, USP3, MAF, SLC38A10, CLOCK, SORL1, LRRC28, SPCS3, RIF1, GALNT7, CLCN3, CHST11, BCAS2, GTF2F2, MORF4L2, WDPCP, YWHAG, WDR70, SCLT1, HS3ST4, DNAAF9, TENM4, VEZT, WDFY2, HBS1L, XRCC4, HSPBAP1, STX6, NFX1, MTFMT, G3BP1, CKS2, PIP4K2A, UBE2H, RFX3, TMEM181, TMEM14B, LYN, PFKFB3, ATE1, ARB2A, SPPL2A, TAGAP, DOCK10, MAD1L1, TBC1D9, IMMP2L, NBN, HIF1A, USP10, HIPK3, RBM27, RAPGEF6, SRGAP2B, HNMT, ANKHD1, SCRN1, SLX4IP, EHMT1, B4GALT5, BTRC, CASP8, ACACA, GNG10, WIPF1, TCF4, PTCHD4, DDX60L, MNAT1, TNFSF18, SLC25A13, SNX27, PPP1R10, CDC14A, AMOT, WDR44, QTMAN, CHORDC1, CBR4, PACS2, CD302, PCNX2, KATNBL1, SNX4, MED13L, ADAM9, KLHL18, MON2, LARGE1, LRCH1, ANKRD17, ADNP, PRKAG2, BASP1, HSP90AB1, ATP1B3, AMACR, IRS2, ZNF33A, SPIDR, MKLN1, RELB, SLC2A9, AUH, DENND6A, BTG2, TNPO1, ZNF141, AGPS, SSBP1, FBXL5, FAM177B, MVB12B, CREB1, DOCK8, CPM, EEPD1, WASHC4, ATP5MK, GOLGA4, MTURN, SRBD1, EPN2, TMLHE, SLCO2B1, BTBD7, VAV1, HIVEP3, DUSP2, PLSCR1, STRADA, TNFRSF1A, ATRN, MIB1, FKBP5, MRPS6, ADGRG1, CDK8, BAG3, UTY, ST6GAL1, KLF2, FBH1, MAP4K5, SPRED1, DYM, TAPT1, LPGAT1, PAN3, LGMN, TTC13, HGF, CSPP1, IL1A, TRANK1, PJA2, LCOR, LPAR6, HYCC1, TDRD3, PUM1, RASSF8, ORC4, EXOC2, ANKMY1, PTPN12, CANX, HDAC9, ANXA4, LCP1, RNGTT, RAB10, PHF14, ARMC8, OTUD1, RCBTB2, JUNB, HERC3, STT3B, RAD23B, DDX6, MYO1E, HECA, MMRN1, ITPK1, ZEB1, KLHL2, HIBADH, TBC1D14, SMARCC1, HMGCS1, RPS6KA3, WDR7, ADAM28, MAN1A1, GTF2E2, PDSS2, MYO5A, LNPEP, CTBP2, TASOR2, RUFY3, HUWE1, NLRC5, RNF13, ZRANB3, CRY1, DAPP1, PHIP, PPP4R3A, RUNX1, HIPK2, CCR1, ZNF608, NRP1, SLC39A11, SNX24, ZFYVE16, CCL8, ZNF431, PGCKA1, MBTPS1, PACSIN2, SRFBP1, ZNF438, GEM, STAT5B, DOP1A, HSPA6, SYT17, NCOA1, PPP3CB, FLVCR2, TRAPPC12, ANKIB1, MSRA, HNRNPUL1, DAP3, ATF7, TET2, CTNND1, ICA1, ZNF148, IER3, LUC7L3, HOOK2, PRRC2B, VCPIP1, SORT1, JAZF1, KRAS, RNF2, PBRM1, INSIG1, EPC2, NABP1, INO80D, EIF2B3, FCHSD2, GYS1, NIPAL2, CWC27, SLC25A33, NEK7, KMT2C, JUND, SND1

Column: 12974_2024_3113_MOESM12_ESM.xlsx-Table_for_reviewer-ligand
Genes (105): SEMA7A, IL1B, PVR, WNT5A, CD99, FGF20, CSF1, CCL5, HLA-DRB5, NAMPT, HLA-DPA1, CD80, MIF, HLA-DQA2, NRXN3, IL6, TNFSF12, ICAM1, JAG1, NECTIN2, PSAP, POMC, IGF1, IL16, SEMA3B, HLA-DPB1, HLA-DOA, SEMA6B, OSM, PTPRC, CDH2, HLA-DMA, TNFSF10, MAG, MPZL1, TGFB1, PTPRM, SEMA6A, GRN, CCL3L1, F11R, ICAM2, VEGFA, PROS1, EDA, HLA-F, SEMA4D, IL10, SPP1, COL9A3, ANXA1, ANGPTL2, CCL3, VEGFB, HLA-DQA1, ITGB2, HLA-DRA, RETN, THBS3, PTN, COL9A2, LRRC4, LGALS9, ANGPTL4, JAM3, CNTN2, SEMA4A, CADM1, HLA-DMB, HLA-DRB1, HLA-DQB1, TNF, CCL8, CD22, LRRC4B, CXCL12, CLDN11, CD46, LAMA2, SELPLG, SEMA3C, ADGRE5, NECTIN3, CDH1, FGF1, IL1A, CCL4, APP, INHBA, JAM2, VSIR, SEMA4C, TNFSF13B, GAS6, C3, GDF15, NECTIN1, THBS2, ENTPD1, NCAM1, PECAM1, HBEGF, CD226, COL4A5, EDN1

Column: 12974_2024_3113_MOESM12_ESM.xlsx-Table_for_reviewer-receptor
Genes (91): CD55, NOTCH1, AXL, SDC2, CD4, PTPRM, PLXNA2, MERTK, PTPRF, CCR1, PVR, NUCLEOLIN, EDNRB, CD22, CD226, TNFRSF1B, CADM1, NCAM1, ITGAL, NCAM2, NOTCH2, TNFRSF13C, SELL, GP6, PLXNC1, NTNG2, NECTIN2, ADORA1, ERBB4, PLXNB1, CD47, MRC1, GPR37, HAVCR2, PLXND1, CCR5, JAM2, CD44, PTPRC, DAG1, CD274, SPN, OPRM1, FLT1, ICAM1, F11R, TMIGD3, MAG, IGF1R, CSF1R, INSR, JAM3, TGFBR2, FGFR1, NLGN1, TNFRSF1A, MCAM, TLR4, CD74, SORT1, EDA2R, CDH2, FPR1, NECTIN1, CXCR4, TYRO3, TNFRSF12A, CDH11, FGFR2, IGSF11, CLDN11, NECTIN3, MPZL1, NLGN2, CD99, PECAM1, GPR37L1, LILRB3, LILRB1, CDH1, PLXNB2, ICAM2, TNFRSF10A, CD99L2, CAP1, CNTN2, SDC3, C3AR1, PILRA, JAG1, NLGN3

Column: 12974_2024_3113_MOESM12_ESM.xlsx-Table_for_reviewer-pathway_name
Genes (45): CHDH, CD226, SELPLG, ENTPD1, PSAP, NAMPT, TNF, RNASE2, MAG, CD80, IL10, TNFSF10, IL16, CD99, MPZ, ERBB2, VEGFA, VSIR, PTPRM, IL6, PECAM1, PTN, APP, IL1A, CRYGC, PROS1, IGF1, EDA, CD22, THBS1, CD46, TNFSF13B, OSM, PTPRC, SEMA3F, PVR, SPP1, ITGB2, GRN, F11R, NCAM1, EGF, TNFSF12, ADGRE5, MIF
